Source: Rummagene, which extracts columns of genes from supplementary tables. Genes are given as human symbols even where the study used another organism, and not in the table's order.

Genes (20): GSTM1 GSTM2 HSD17B7 UGT1A1 GNAL PPIL3 GAL ABCC3 IL32 GSTT2 UPK1B RPS26 GSTM4 PLAT DHX58 RRAD GSTM5 ASNS LGALS9B GSTM3
Column: EMMM-13-e14133-s007.xlsx-Foglio1-Unnamed_0
Caption: higher expression in both Black versus White HKCs and HNSCCs (Fig 4A and Table **EV1**)  Table EV1  Click here for additional data file

Genes (121): SACK1F ADGRE5 PXDN AJAP1 PLEKHG5 GSTM3 GPX2 C4orf33 TNFAIP3 CHCHD10 NEDD4L PUS7 CRELD2 BLMH PYGB ABCC3 AMOT CES3 NTPCR SLC44A5 SMIM19 GSR LOXL1 COL11A1 LPAR3 CCDC88C TYRP1 GNAL C8orf34 MLANA LGALS9B DKK1 ACSS2 GAL RPS26 PPIL3 KRT13 C8orf88 VGLL3 DEMA1 EPCAM HEPHL1 POLR2L GSTM2 KRT34 ATP2C2 ASS1 DNASE1L1 HAS2 UPK1B STEAP4 TRIB3 CBS ZNF365 ANO4 NINJ1 GSTM5 LY6D PPP2R2C PLAT NUDT2 FOXE1 CRYZ RHOB HSD17B7 FHL3 FAIM TYR RFLNB UGT1A1 SLFN11 RCN1 PDGFA SPINK7 SNRPN GSTM4 SDHAF3 NECTIN3 LRRC23 PGD SLC2A9 ACKR3 PITX1 GSTO1 KIAA1549 NFKBIA GSTT2 RRAD DRC8 IL32 DHX58 AEBP1 PRMT3 AP4B1 CDCA7L LCP1 IGFBP2 MCAT GSTM1 CA12 SLC39A4 GSTT2B ABHD3 PHACTR1 PRDM1 POPDC1 TNIP1 RBCK1 ACAT1 ZFP42 IL1R2 TMEM38B CDH11 SYNM SLC27A6 PMP22 ASNS LRIG1 THG1L MEST PKP3
Column: EMMM-13-e14133-s004.xlsx-164_genes-Unnamed_1
Caption: < 0.05, with an overall good agreement with admixture genotypes (Fig 3A and Dataset **EV1**)  Dataset EV1  Click here for additional data file

Genes (53): HSD17B7 KRT34 GSTM4 NINJ1 RFLNB GNAL TYR AP4B1 UGT1A1 SNRPN MTARC1 GSTT2B POLR2L CBS ABCC3 PLEKHG5 TRIB3 NTPCR IL1R2 FAIM C8orf34 CRYZ IGFBP2 SLC2A9 PDGFA DEMA1 MEST NUDT2 ABHD3 MLANA DRC8 PYGB MCAT LRRC23 RBCK1 TMEM38B GSTM3 GSTM5 AJAP1 FOXE1 RPS26 SLC44A5 SLFN11 PPP2R2C GSTO1 CES3 GSTT2 TYRP1 SYNM RRAD PLAT PPIL3 LCP1
Column: EMMM-13-e14133-s005.xlsx-1Mb_window_cisEQTL_for_all_DEGs-Unnamed_1
Caption: that were strongly associated with its expression (FDR < 0.005) (Fig 4H and Dataset **EV2**)  Dataset EV2  Click here for additional data file

Paper: PMC8261506
